Source: Rummagene, which extracts columns of genes from supplementary tables. Genes are given as human symbols even where the study used another organism, and not in the table's order.

Genes (9): ADD1, ARK2N, CAND1, CNTN6, FGF18, LRBA, MGMT, RPL13, SETD2
Column: tjb-48-01-013.nxml-Table-Gene

Genes (10): ADD1, ARK2N, CAND1, CNTN6, FGF18, GAPDH, LRBA, MGMT, RPL13, SETD2
Column: BIY-2305-20_1_Supplementary_Table_1.docx-0-Gene_Name

Genes (33): ABI1, ACTR8, ADD1, ARK2N, ARL3, CAND1, CKAP5, CNTN6, CYP4F8, DUSP7, EDRF1, FERRY3, FGF18, GDI2, GRHPR, KCNIP2, LRBA, MAFG, MECP2, MGMT, NOP16, OSBP2, PPP6R3, RPL10, RPL13, SEPHS1, SETD2, SIGLEC15, TACSTD2, TLK1, TMEM161A, UAP1, WDR1
Column: BIY-2305-20_1_Supplementary_Table_2.docx-0-Gene

Paper: PMC11042866
